Gene lists read by software from the paper's tables and supplementary files (Rummagene). Names were converted to human gene symbols, whatever the organism studied; row order is not kept.

Genes (21): ALYREF, CELF5, DAZAP1, EEF1A1, FMR1, FUS, HSP90AB1, HSPA8, KRAS, MEX3C, MOCS3, MVP, RBM28, SAFB, SNW1, SRSF7, SSB, SYNCRIP, TFAP2A, TRIM25, YBX1
Column: v1.xml-Table_2-Protein_associated_withtargeted_miRNA_shuttling

Paper: PMC11842217
